Paper: PMC9251305 (part 1 of 3)
Source: Rummagene, which extracts columns of genes from supplementary tables. Genes are given as human symbols even where the study used another organism, and not in the table's order.

Column: Table4.XLSX-Sheet1-gene
Caption: Click here for additional data file
Genes (1635): A2M A2ML1 AAAS AACS AAMDC ABCB9 ABCC8 ABCC9 ABTB2 ABTB3 ACACB ACAD10 ACAD8 ACADS ACAT1 ACCS ACCSL ACP2 ACRBP ACRV1 ACSM4 ACTN3 ACTR6 ACVR1B ACVRL1 ACY3 ADAMTS15 ADAMTS20 ADAMTS8 ADCY6 ADGRD1 ADIPOR2 AEBP2 AGAP2 AGBL2 AHNAK AICDA AIP AKAP3 AKIP1 ALDH1L2 ALDH2 ALDH3B2 ALG10B ALG8 ALG9 ALKBH2 ALKBH3 ALKBH8 ALX4 AMBRA1 AMDHD1 AMHR2 AMIGO2 AMOTL1 AMPD3 ANAPC5 ANAPC7 ANGPTL5 ANHX ANKK1 ANKLE2 ANKRD13D ANKRD33 ANKRD42 ANKRD49 ANKRD52 ANKS1B ANO1 ANO2 ANO3 ANO4 ANO5 ANO6 ANO9 AP2A2 AP5B1 APAF1 APBB1 APIP APLNR APLP2 APOA1 APOA4 APOA5 APOBEC1 APOC3 APOLD1 APPL2 AQP2 AQP5 ARAP1 ARF3 ARFGAP2 ARFIP2 ARHGAP1 ARHGAP32 ARHGAP42 ARHGAP9 ARHGDIB ARHGEF12 ARHGEF17 ARHGEF25 ARL1 ARL6IP4 ARRB1 ART1 ART5 ASB8 ASCL3 ASIC1 ASRGL1 ATF7 ATF7IP ATG13 ATG16L2 ATG2A ATM ATN1 ATP23 ATP5F1B ATP5MC2 ATP6V0A2 ATXN2 ATXN7L3B AVIL AVPR1A B3GAT1 B3GAT3 B3GNT4 B4GALNT1 B4GALNT3 B4GALNT4 BACE1 BANF1 BARX2 BAZ2A BBOX1 BBS1 BCAT1 BCDIN3D BCL2L14 BCL7A BCL9L BCO2 BDNF BEST1 BEST3 BET1L BICD1 BICDL1 BIN2 BIRC2 BIRC3 BKGD BLTP3B BMAL1 BMAL2 BORCS5 BRI3BP BRMS1 BRSK2 BSCL2 BTBD10 BTBD18 BTG4 BUD13 C11orf16 C11orf21 C11orf24 C11orf42 C11orf58 C11orf68 C11orf71 C11orf91 C11orf97 C12orf42 C12orf43 C12orf56 C12orf57 C12orf75 C1R C1RL C2CD2L C2CD3 CABP1 CABP2 CACNA1C CACNA2D4 CACNB3 CADM1 CALCA CALCB CALCOCO1 CAMKK2 CAND1 CAPN1 CAPN5 CAPRIN1 CAPRIN2 CAPS2 CARNS1 CARS1 CASP1 CASP12 CASP4 CASP5 CAT CATSPER1 CATSPERH CAVIN3 CBL CCDC15 CCDC179 CCDC184 CCDC38 CCDC60 CCDC62 CCDC63 CCDC77 CCDC81 CCDC86 CCDC87 CCDC88B CCDC89 CCDC90B CCDC91 CCKBR CCND1 CCNT1 CCT2 CD151 CD163 CD163L1 CD248 CD27 CD3D CD3E CD3G CD4 CD44 CD5 CD6 CD81 CD82 CDC42BPG CDHR5 CDK2 CDK2AP1 CDK4 CDON CELA1 CEND1 CEP126 CEP164 CEP290 CEP295 CEP57 CERS5 CFAP251 CFAP300 CFAP54 CFAP73 CFL1 CHD4 CHEK1 CHFR CHID1 CHKA CHORDC1 CHPT1 CHRDL2 CHRM1 CHRNA10 CHST1 CHST11 CIMAP1A CIT CKAP4 CKAP5 CLEC12A CLEC12B CLEC1A CLEC1B CLEC2A CLEC2B CLEC2D CLEC4A CLEC4C CLEC6A CLEC7A CLEC9A CLIP1 CLNS1A CLPB CLSTN3 CMAS CNIH2 CNOT12 CNOT2 CNTN1 CNTN5 COL2A1 COMMD9 COPB1 COPS7A COQ5 CORO1C COXFA4L2 CPM CPNE8 CPSF6 CPSF7 CPT1A CRACR2A CRACR2B CRADD CRTAM CRY1 CRY2 CSAD CSNK2A3 CSRNP2 CSRP2 CSTF3 CSTPP1 CTDSP2 CTNND1 CTR9 CTSC CTSF CTSW CTTN CUL5 CUX2 CWC15 CXCR5 CYB561A3 CYB5R2 CYP27B1 DAGLA DAO DBX2 DCD DCHS1 DCP1B DCPS DCTN2 DDB2 DDI1 DDIAS DDIT3 DDN DDX10 DDX11 DDX23 DDX25 DDX47 DDX51 DDX54 DDX55 DDX6 DEAF1 DEFB108B DENND2B DENND5A DENND5B DEPDC4 DEPDC7 DEUP1 DGAT2 DGKA DHCR7 DHX37 DIABLO DIP2B DIXDC1 DKK3 DLG2 DNAH10 DNAI7 DNAJB13 DNAJC4 DNHD1 DNM1L DPAGT1 DPF2 DPP3 DPPA3 DPY19L2 DRAM1 DRC10 DRC12 DRC2 DRD2 DRD4 DSCAML1 DTX1 DTX3 DUSP6 DUSP8 DYNC2H1 DYRK2 DYRK4 E2F7 E2F8 EEA1 EEF1AKMT3 EFEMP2 EHBP1L1 EHD1 EHF EID3 EIF1AD EIF3F EIF4B EIF4G2 ELK3 ELMOD1 ELP4 EMSY ENDOU EP400 EPS8 EPS8L2 ERBB3 ERC1 ERGIC2 ERP27 ERP29 ESPL1 ESRRA ESYT1 ETNK1 ETS1 ETV6 EXPH5 EXT2 F2 FAABTP FADS1 FADS2 FADS3 FAIM2 FAM111B FAM168A FAM180B FAM181B FAM186A FAM234B FAM76B FAM90A1 FANCF FAR2 FAT3 FAU FBRSL1 FBXL14 FBXO21 FBXO3 FBXW8 FDXACB1 FERMT3 FEZ1 FGD4 FGD6 FGF3 FGF4 FGF6 FHIP1B FIBP FIGNL2 FKBP11 FKBP2 FKBP4 FLI1 FLRT1 FNBP4 FOLR1 FOLR2 FOLR3 FOSL1 FOXM1 FOXRED1 FRMD8 FRS2 FYRD1 GAB2 GABARAPL1 GAL GAL3ST3 GALNT18 GALNT4 GALNT6 GALNT9 GANAB GAPDH GARIN6 GAS2 GAS2L3 GATD1 GCN1 GDF3 GDPD4 GDPD5 GLB1L2 GLB1L3 GLI1 GLIPR1 GLIPR1L1 GLIPR1L2 GLS2 GLT1D1 GLT8D2 GLYAT GLYATL1 GLYATL2 GNPTAB GNS GOLGA3 GOLT1B GPD1 GPN3 GPR137 GPR152 GPR162 GPR19 GPR84 GPRC5A GRAMD1B GRIA4 GRIK4 GRIN2B GRIP1 GRK2 GRM5 GSG1 GSTP1 GTF2H1 GUCY1A2 GUCY2C GXYLT1 GYS2 H1-7 HAL HBG1 HBG2 HCAR3 HCFC2 HDAC7 HECTD4 HELB HEPACAM HEPHL1 HEPN1 HINFP HIP1R HIPK3 HMBS HMGA2 HNF1A HNRNPUL2 HOXC10 HOXC11 HOXC13 HOXC9 HPD HPS5 HRAS HSD17B12 HSP90B1 HSPA8 HSPB8 HTATIP2 HTR3A HTR3B HYLS1 HYOU1 IFFO1 IFITM1 IFITM10 IFITM2 IFITM3 IFITM5 IFT81 IFTAP IGHMBP2 IGSF22 IGSF9B IKBIP IKZF4 IL10RA IL18BP ILK INCENP ING4 INHBC INHBE INS-IGF2 INSC INTS13 INTS4 IPO7 IPO8 IQSEC3 IRAG1 IRAG2 IRAK3 IRAK4 IRF7 ISCU ITFG2 ITGA5 ITGA7 ITGB7 ITPR2 JAM3 JAML KANSL2 KAT5 KBTBD3 KCNA1 KCNA5 KCNA6 KCNH3 KCNJ1 KCNJ5 KCNK4 KCNQ1 KDM2A KDM2B KDM4D KDM4E KDM5A KERA KIAA1549L KICS2 KIF18A KIF21A KIF5A KIRREL3 KITLG KLC2 KLHL35 KLHL42 KLRC1 KLRC3 KLRD1 KLRF1 KLRF2 KLRK1 KMT2A KMT2D KMT5A KMT5B KNTC1 KRAS KRR1 KRT1 KRT18 KRT3 KRT4 KRT5 KRT6A KRT6B KRT6C KRT7 KRT71 KRT72 KRT74 KRT75 KRT76 KRT77 KRT78 KRT79 KRT8 KRT80 KRT81 KRT82 KRT84 KRT85 KRTAP5-10 KRTAP5-2 KRTAP5-3 KRTAP5-4 KRTAP5-5 KRTAP5-7 KRTAP5-8 KSR2 LAG3 LARGE2 LAYN LBHD1 LDHA LDHAL6A LDHB LDHC LDLRAD3 LETMD1 LGALS12 LGR4 LGR5 LIMA1 LIN7C LIPT2 LMBR1L LMNTD1 LMNTD2 LMO1 LMO2 LMO3 LPCAT3 LPXN LRCOL1 LRFN4 LRP1 LRP4 LRP5 LRP6 LRRC10B LRRC32 LRRC43 LRRC4C LRRC56 LRRIQ1 LRRK2 LRTOMT LSP1 LTBP3 LTBR LTO1 LUZP2 LYLDT1 LYVE1 M6PR MADD MAGOHB MAML2 MANSC1 MANSC4 MAP1LC3B2 MAP3K11 MAP3K12 MAP4K2 MAPK8IP1 MAPKAPK5 MARK2 MBD6 MCAM MCRS1 MDM2 ME3 MED13L MED17 MED21 MEN1 METAP2 METTL1 METTL25 MFRP MGP MGST1 MICAL2 MIP MLEC MLXIP MMP1 MMP10 MMP12 MMP13 MMP17 MMP19 MMP20 MMP27 MMP3 MMP8 MOB2 MON2 MORN3 MPEG1 MPHOSPH9 MPPED2 MPZL2 MPZL3 MRE11 MRGPRD MRGPRE MRGPRF MRGPRX1 MRGPRX2 MRGPRX3 MRGPRX4 MRPL11 MRPL21 MRPL23 MRPL48 MRPL51 MRPS35 MS4A10 MS4A12 MS4A13 MS4A14 MS4A15 MS4A18 MS4A2 MS4A3 MS4A4A MS4A5 MS4A6A MS4A6E MS4A7 MSI1 MTCH2 MTMR2 MTRFR MUC19 MUC2 MUC5AC MUC5B MUC6 MUCL1 MUS81 MYBPC1 MYBPC3 MYEOV MYG1 MYO7A MYOD1 MYRF MYRFL NAA25 NAA40 NAB2 NACA NADSYN1 NANOG NANOGNB NAP1L1 NAP1L4 NARS2 NAT10 NAV2 NAV3 NCAM1 NCAPD2 NCAPD3 NCKAP1L NCKAP5L NCOR2 NDUFA12 NDUFA9 NDUFC2-KCTD14 NDUFS3 NDUFS8 NDUFV1 NECTIN1 NEDD1 NELL1 NELL2 NFE2 NFRKB NFYB NHERF4 NINJ2 NLRP10 NLRP14 NLRP6 NLRX1 NOC4L NOP2 NOPCHAP1 NOS1 NOX4 NPAT NR1H4 NR2C1 NRIP2 NRIP3 NRXN2 NT5DC3 NTF3 NTM NTN4 NTS NUAK1 NUCB2 NUDT22 NUMA1 NUP107 NUP160 NUP37 NXF1 NXPE1 NXPE2 NXPE4 NXPH4 OAF OAS1 OAS2 OAS3 OASL OGFOD2 OLFML1 OLR1 OOSP2 OPCML OR10A2 OR10A3 OR10A5 OR10A6 OR10AD1 OR10G4 OR10G7 OR10G9 OR10P1 OR10Q1 OR10S1 OR10V1 OR10W1 OR1S1 OR1S2 OR2AG1 OR2AG2 OR2D2 OR2D3 OR4A47 OR4A5 OR4B1 OR4C13 OR4C16 OR4C3 OR4C45 OR4D11 OR4D6 OR4D9 OR4S1 OR4X1 OR4X2 OR51A2 OR51A4 OR51A7 OR51B2 OR51B4 OR51B5 OR51B6 OR51E2 OR51G1 OR51I1 OR51I2 OR51L1 OR51M1 OR51Q1 OR51V1 OR52A1 OR52A5 OR52B4 OR52B6 OR52D1 OR52E2 OR52E4 OR52E6 OR52H1 OR52I1 OR52I2 OR52J3 OR52K1 OR52L1 OR52M1 OR52N1 OR52N2 OR52N4 OR52W1 OR56A3 OR56A5 OR56B1 OR56B4 OR5A1 OR5A2 OR5AK2 OR5AN1 OR5AR1 OR5AS1 OR5B12 OR5B17 OR5D13 OR5D14 OR5D18 OR5F1 OR5I1 OR5L1 OR5L2 OR5M1 OR5M10 OR5M11 OR5P2 OR5P3 OR5T1 OR5T2 OR5W2 OR6A2 OR6C1 OR6C2 OR6C4 OR6C6 OR6C65 OR6C68 OR6C70 OR6C75 OR6C76 OR6M1 OR6Q1 OR6T1 OR8A1 OR8B3 OR8B4 OR8B8 OR8D1 OR8D2 OR8D4 OR8G1 OR8G5 OR8H2 OR8H3 OR8I2 OR8J1 OR8K1 OR8K3 OR8S1 OR8U1 OR8U3 OR9G1 OR9G4 OR9Q1 OR9Q2 ORAI1 OSBP OSBPL5 OSBPL8 OTOG OTOGL OVCH1 OVCH2 OVOL1 P2RX2 P2RX3 P2RX7 P2RY2 P3H3 PAAF1 PACS1 PACSIN3 PAFAH1B2 PAH PAK1 PAN2 PANX1 PANX3 PARP11 PARPBP PARVA PATE1 PATE2 PATE3 PATE4 PAWR PAX6 PCBP2 PCNX3 PCSK7 PDE1B PDE2A PDE3A PDE3B PDGFD PDHX PDZRN4 PEX16 PEX5 PFDN5 PFKM PGA3 PGAM5 PGAP2 PGGHG PGM2L1 PGR PHB2 PHC1 PHETA1 PHF21A PHLDB1 PHRF1 PIANP PICALM PIDD1 PIK3C2A PIK3C2G PIP4K2C PITPNM1 PITPNM2 PIWIL1 PIWIL4 PKNOX2 PKP2 PKP3 PLAAT3 PLAAT4 PLAAT5 PLBD1 PLCB3 PLEKHA5 PLEKHA7 PLEKHB1 PLEKHG6 PLEKHG7 PLET1 PLXNC1 PMEL PNPLA2 POC1B POGLUT3 POLD3 POLE POLR3B POP5 POU2AF1 POU2AF2 POU2F3 POU6F1 PPFIA1 PPFIA2 PPFIBP1 PPFIBP2 PPHLN1 PPME1 PPP1R12A PPP1R1A PPP2R1B PPP2R5B PPP6R3 PPTC7 PRB1 PRB2 PRB3 PRB4 PRCP PRDM10 PRDM11 PRDM4 PRDX5 PRG2 PRG3 PRH1 PRH2 PRICKLE1 PRIM1 PRKAG1 PRMT3 PRMT8 PRR4 PRR5L PSMA1 PSMC3 PSMD13 PSMD9 PTDSS2 PTGDR2 PTHLH PTMS PTPN11 PTPN5 PTPN6 PTPRB PTPRJ PTPRO PTPRQ PTPRR PUS1 PUS3 PWP1 PXMP2 PXN PYGM PYM1 PYROXD1 PZP QSER1 R3HDM2 RAB21 RAB38 RAB3IL1 RAB5B RAB6A RACGAP1 RAD52 RAN RAP1B RAPGEF3 RAPSN RASAL1 RASGRP2 RASSF7 RASSF8 RASSF9 RBM14-RBM4 RBM19 RBMS2 RBMXL2 RBP5 RCE1 RCN1 RCOR2 RDH5 RDX RECQL REDIC1 RELA REP15 RERG RERGL RESF1 REXO2 RFC5 RFX4 RHOD RHOF RIC3 RIC8A RILPL1 RIMBP2 RIMKLB RIN1 RLIG1 RND1 RNF10 RNF121 RNF141 RNF169 RNF214 RNF26 RNF34 RNF41 RNFT2 RNH1 ROBO3 ROBO4 ROM1 RPAP3 RPH3A RPL27A RPL6 RPLP0 RPS13 RPS26 RPS6KA4 RPUSD4 RRAS2 RRM1 RRP8 RTN3 RTN4RL2 SAA1 SAA2 SAA4 SAC3D1 SARNP SART1 SART3 SAXO4 SAXO6 SBF2 SBNO1 SCAF11 SCARB1 SCGB1C2 SCGB1D1 SCGB1D2 SCGB1D4 SCN2B SCN3B SCN4B SCN8A SCNN1A SCUBE2 SCYL2 SDHAF2 SDR9C7 SDS SELENOH SENP1 SERGEF SERPING1 SERPINH1 SESN3 SETD1B SF1 SF3B2 SFSWAP SH2B3 SHANK2 SHMT2 SIDT2 SIGIRR SIK2 SIPA1 SIRT3 SIRT4 SLC11A2 SLC15A3 SLC15A4 SLC15A5 SLC16A7 SLC17A6 SLC17A8 SLC1A2 SLC22A10 SLC22A11 SLC22A12 SLC22A24 SLC22A25 SLC22A6 SLC22A8 SLC22A9 SLC25A45 SLC29A2 SLC2A13 SLC2A14 SLC35C1 SLC35F2 SLC36A4 SLC37A2 SLC38A1 SLC38A2 SLC38A4 SLC39A13 SLC39A5 SLC3A2 SLC41A2 SLC43A1 SLC43A3 SLC4A8 SLC5A12 SLC5A8 SLC61A1 SLC67A1 SLC6A12 SLC6A5 SLCO1A2 SLCO1B1 SLCO1B3 SLCO1C1 SLCO2B1 SLN SMAGP SMARCC2 SMARCD1 SMCO2 SMCO4 SMIM10L1 SMPD1 SMTNL1 SMUG1 SNRPF SNX19 SOAT2 SOCS2 SORL1 SOX5 SOX6 SP1 SP7 SPA17 SPATA19 SPINDOC SPON1 SPPL3 SPRYD3 SPRYD4 SPTBN2 SPTY2D1 SPX SRGAP1 SRPRA SRRM4 SSH1 SSH3 SSPN ST14 ST3GAL4 ST8SIA1 STAB2 STAC3 STAT6 STIM1 STK33 STK38L STRAP STT3A STX2 STYK1 SUDS3 SUOX SVIP SVOP SWAP70 SYCP3 SYT1 SYT10 SYT7 SYT8 SYT9 SYTL2 SYVN1 TAF10 TAFA2 TAGLN TAMALIN TAOK3 TAPBPL TAS2R10 TAS2R13 TAS2R14 TAS2R19 TAS2R20 TAS2R31 TAS2R42 TAS2R43 TAS2R50 TAS2R8 TAS2R9 TBC1D10C TBC1D15 TBC1D30 TBCEL TBX10 TBX5 TCHP TCIRG1 TCN1 TCP11L1 TCP11L2 TCTN1 TCTN2 TDG TEAD1 TEAD4 TECTA TENM4 TESC TESMIN TESPA1 TFCP2 TH THAP2 THY1 TIGAR TIMELESS TIMM10B TIMM8B TIRAP TKFC TLCD5 TM7SF2 TM7SF3 TMBIM4 TMBIM6 TMCC3 TMED2 TMEM106C TMEM109 TMEM116 TMEM117 TMEM119 TMEM120B TMEM123 TMEM132A TMEM132B TMEM132C TMEM132D TMEM135 TMEM216 TMEM218 TMEM225 TMEM25 TMEM258 TMEM41B TMEM52B TMEM80 TMEM86A TMEM9B TMPRSS12 TMPRSS13 TMPRSS4 TMPRSS5 TMT1B TMTC1 TMTC2 TMTC3 TNFRSF1A TNNI2 TNNT3 TNS2 TOP6BL TP53AIP1 TP53I11 TPCN1 TPCN2 TPH1 TPH2 TPP1 TRAF6 TRAFD1 TREH TRHDE TRIM21 TRIM22 TRIM29 TRIM3 TRIM34 TRIM48 TRIM49 TRIM49B TRIM49C TRIM49D1 TRIM5 TRIM51 TRIM6 TRIM64C TRIM66 TRIM68 TRIM77 TRPM5 TRPV4 TSFM TSG101 TSGA10IP TSKU TSPAN11 TSPAN18 TSPAN32 TSPAN4 TSPAN8 TSPAN9 TSSC4 TTC12 TUB TUBA1A TUBA1B TUBA1C TXNRD1 UBASH3B UBC UBE2L6 UBE4A UBQLN3 UBQLNL UBTFL1 UCP2 UCP3 ULK1 UNC119B UNG UQCC3 USH1C USP15 USP2 USP28 USP30 USP35 USP44 USP47 UTP20 UVRAG VAMP1 VDR VEGFB VEZT VPS11 VPS26B VPS29 VPS33A VPS37B VPS37C VPS51 VSIG10 VWA5A VWCE VWF WASHC3 WASHC4 WBP11 WEE1 WIF1 WNK1 WNT10B WNT11 WNT5B WSB2 WSCD2 XPOT XRRA1 YAF2 YAP1 YARS2 YBX3 YEATS4 YIF1A YPEL4 ZBTB16 ZC3H12C ZCCHC8 ZCRB1 ZDHHC13 ZDHHC17 ZDHHC5 ZFC3H1 ZFPL1 ZNF140 ZNF143 ZNF195 ZNF202 ZNF214 ZNF215 ZNF26 ZNF268 ZNF385A ZNF408 ZNF605 ZNF641 ZNF740 ZNF84 ZNHIT2 ZP1 ZPR1 ZW10

Column: Table6.XLSX-Sheet1-gene
Caption: Click here for additional data file
Genes (2056): A1BG A4GALT ABCA7 ABCG1 ABHD12 ABHD16B ABHD17A ACAA2 ACER1 ACO2 ACP4 ACP7 ACR ACSBG2 ACSS1 ACSS2 ACTL9 ACTMAP ACTN4 ADA ADA2 ADAM33 ADAMTS10 ADAMTS5 ADAMTSL5 ADARB1 ADAT3 ADCYAP1 ADGRE1 ADGRE2 ADGRE3 ADGRE5 ADGRL1 ADISSP ADNP2 ADORA2A ADRA1D ADRM1 AFG3L2 AHCY AIFM3 AIRE AKAIN1 AKAP8 AKAP8L AKT1S1 AKT2 ALDH16A1 ALKBH6 ALKBH7 ALPK2 AMH ANGPT4 ANGPTL8 ANKEF1 ANKLE1 ANKRD24 ANKRD27 ANKRD29 ANKRD30B ANKRD54 ANKRD60 ANKRD62 ANO8 AP1B1 AP1M1 AP1M2 AP2S1 AP3D1 APBA3 APC2 APCDD1 APCDD1L APMAP APOBEC3B APOBEC3C APOBEC3F APOBEC3G APOBEC3H APOC4 APOL1 APOL2 APOL3 APOL4 APOL5 APP AQP4 ARFGAP1 ARFGAP3 ARFGEF2 ARFRP1 ARHGAP33 ARHGAP40 ARHGAP45 ARHGAP8 ARHGEF1 ARHGEF18 ARID3A ARMC6 ARSA ARVCF ASF1B ASPDH ASPHD2 ASXL1 ASXL3 ATCAY ATF5 ATP13A1 ATP1A3 ATP4A ATP5MGL ATP5PF ATP5PO ATP6V1E1 ATP8B1 ATP8B3 ATP9A ATP9B ATRN ATXN10 AURKA AURKC AXL AZU1 B3GALT5 B3GNT3 B3GNT8 B4GALT5 B4GALT6 B9D2 BABAM1 BACE2 BACH1 BAGE3 BAIAP2L2 BANF2 BAX BBC3 BCAM BCAS1 BCAT2 BCKDHA BCL2 BCL2L12 BCL2L13 BCR BEST2 BFSP1 BICRA BID BIRC7 BMP2 BMP7 BOD1L2 BPI BPIFA1 BPIFA3 BPIFB1 BPIFB2 BPIFB3 BPIFB4 BPIFB6 BPIFC BRD1 BRME1 BRSK1 BSG BTBD2 BTBD3 C18orf54 C18orf63 C19orf18 C19orf25 C19orf38 C19orf44 C19orf47 C19orf53 C19orf67 C19orf73 C19orf81 C19orf84 C1QTNF6 C20orf141 C20orf96 C21orf140 C21orf58 C21orf91 C22orf15 C22orf23 C22orf31 C22orf42 C2CD2 C2CD4C C3 C5AR1 C5AR2 CA11 CABIN1 CABLES1 CABLES2 CABP5 CABYR CACNA1A CACNA1I CACNG6 CACTIN CADM4 CALM3 CALR3 CAMSAP3 CAPN12 CAPNS1 CARD10 CARD8 CARM1 CASP14 CASS4 CASTOR1 CATSPERD CATSPERG CBARP CBFA2T2 CBLN2 CBR3 CBS CBY1 CC2D1A CCBE1 CCDC102B CCDC106 CCDC134 CCDC157 CCDC178 CCDC188 CCDC61 CCDC68 CCDC8 CCDC9 CCL25 CCN5 CCNE1 CCNP CCT8L2 CD177 CD209 CD22 CD226 CD320 CD37 CD40 CD70 CD93 CDC25B CDC34 CDC42EP5 CDC45 CDH19 CDH2 CDH20 CDH22 CDH4 CDH7 CDK5RAP1 CDKN2D CDS2 CEACAM18 CEACAM20 CEACAM21 CEACAM3 CEACAM4 CEACAM5 CEACAM6 CEACAM7 CEBPB CECR2 CELF4 CELF5 CELSR1 CENPM CEP192 CEP250 CEP89 CERK CERS4 CFAP410 CFAP53 CFAP61 CFD CGB2 CGB7 CHADL CHAF1A CHCHD10 CHD6 CHEK2 CHERP CHGB CHKB CHRNA4 CHST8 CIB3 CIC CIDEA CIMAP1D CIMIP1 CIMIP4 CIRBP CKM CLASRP CLC CLDN17 CLDN5 CLDN8 CLDND2 CLEC17A CLEC4G CLIC6 CLPP CLPTM1 CLTCL1 CLUL1 CNBD2 CNDP1 CNDP2 CNFN CNN1 CNN2 CNOT3 COL18A1 COL20A1 COL5A3 COL6A1 COL6A2 COL9A3 COLEC12 COLGALT1 COMMD7 COMP COMT COPE COQ8B COX6B1 COX6B2 COX7A1 CPAMD8 CPLX4 CPT1B CPT1C CPXM1 CRB3 CREB3L3 CRLS1 CRNKL1 CRTC1 CRX CRYBA4 CRYBB1 CRYBB2 CRYBB3 CSE1L CSF2RB CSNK1G2 CSNK2A1 CST1 CST11 CST2 CST3 CST5 CST7 CST8 CST9 CST9L CSTF1 CSTL1 CTAGE1 CTCFL CTDP1 CTIF CTNNBL1 CTSA CTSZ CTXN1 CXXC1 CYB5A CYB5R3 CYP24A1 CYP2A6 CYP2A7 CYP2D6 CYP2F1 CYP2S1 CYP4F11 CYP4F12 CYP4F2 CYP4F3 CYP4F8 CYTH2 CYTH4 CYYR1 DAPK3 DAZAP1 DBNDD2 DBP DCAF15 DCC DDRGK1 DDT DDX27 DDX49 DEFB119 DEFB123 DEFB125 DEFB127 DEFB128 DEFB129 DEFB132 DENND1C DENND6B DEPDC5 DERL3 DGCR6 DGCR6L DGCR8 DHPS DHX34 DHX35 DIDO1 DIP2A DIPK1C DKKL1 DLGAP1 DLGAP4 DMC1 DMKN DMPK DMWD DNAAF3 DNAAF9 DNAJB1 DNAL4 DNASE2 DNM2 DNMT1 DNMT3B DNMT3L DNTTIP1 DOCK6 DOHH DOK5 DOK6 DOP1B DOT1L DPF1 DPP9 DPY19L3 DRG1 DRICH1 DSC1 DSC3 DSCAM DSEL DSG1 DSG2 DSG3 DSG4 DSTN DTD1 DTNA DUS3L DUSP15 DUXA DYNAP DYNLRB1 DYRK1A DZANK1 E2F1 EBF4 EBI3 ECH1 ECSIT EDEM2 EEF1A2 EEF2 EFCAB6 EGLN2 EID2B EIF2S2 EIF3G EIF3L EIF4ENIF1 EIF6 ELAVL1 ELFN2 ELL ELMO2 ELOA2 ELOF1 ELP2 ELSPBP1 EMC10 EMID1 EMILIN2 EMILIN3 EML2 EMP3 ENOSF1 ENTPD6 EP300 EPB41L3 EPCIP EPG5 EPN1 EPOR EPS15L1 EPS8L1 ERCC1 ERCC2 ERF ERG ERGIC3 ERICH4 ERVV-2 ESCO1 ESF1 ETFB ETHE1 ETS2 ETV2 EVA1C EVI5L EWSR1 EXOC3L2 EXOSC5 EYA2 F2RL3 FAM110A FAM174C FAM187B FAM227A FAM32A FARSA FBLN1 FBN3 FBXL12 FBXO17 FBXO27 FBXO7 FCAR FCER2 FCGBP FCGRT FCHO1 FDX2 FECH FERMT1 FFAR1 FFAR3 FGF21 FGF22 FHOD3 FITM2 FIZ1 FKBP1A FKBP8 FLT3LG FNDC11 FOSB FOXA2 FOXA3 FPR1 FPR3 FSD1 FTCD FTL FUT1 FUT2 FUT3 FUT5 FUT6 FXYD1 FXYD3 FXYD5 FXYD7 FZR1 GAB4 GABPA GADD45B GAL3ST1 GALP GALR1 GALR3 GAMT GAPDHS GAREM1 GARIN5B GARRE1 GART GAS2L1 GATA5 GATAD2A GATD3 GCAT GCDH GDF15 GET1 GFRA4 GGA1 GGT5 GGTLC1 GGTLC2 GID8 GINS1 GIPC1 GIPC3 GIPR GMEB2 GMIP GNA11 GNA15 GNAL GNAS GNB1L GNG7 GNG8 GNRH2 GP6 GPATCH1 GPCPD1 GPI GPR108 GRAMD1A GRAMD4 GRAP2 GREB1L GRIK1 GRIN2D GRIN3B GSK3A GSTT2 GSTT2B GTF2F1 GTPBP1 GTPBP3 GTSE1 GUCD1 GYS1 GZF1 GZMM HACL2 HAPLN4 HAS1 HAUS5 HAUS8 HCK HCN2 HDAC10 HDGFL2 HDHD2 HDHD5 HELZ2 HEMK2 HIC2 HIF3A HIRA HLCS HMGXB4 HMOX1 HMSD HNF4A HNRNPL HNRNPM HNRNPUL1 HOMER3 HOOK2 HPN HPS4 HRC HRH3 HSBP1L1 HSCB HSD17B14 HSF2BP HSH2D HSPA12B HSPA13 HSPBP1 HUNK ICAM1 ICAM3 ICAM5 ICOSLG IDH3B IER2 IFI30 IFNAR2 IFNGR2 IFNL2 IFT27 IFT52 IGFL1 IGFL2 IGFL3 IGFL4 IGFLR1 IGLL1 IGLON5 IGSF23 IGSF5 IL10RB IL11 IL12RB1 IL17RA IL17REL IL27RA IL2RB IL4I1 ILF3 IMPA2 IMPACT INAFM1 INO80C INPP5J INSL3 INSR IRF2BP1 IRF3 IRGQ ISM1 ISOC2 ISX ISYNA1 ITCH ITGB2 ITPA ITPKC ITSN1 IZUMO1 IZUMO4 JAG1 JAK3 JAM2 JOSD1 JPH2 JSRP1 KANK2 KANK3 KASH5 KATNAL2 KCNE1 KCNE2 KCNJ4 KCNJ6 KCNK15 KCNK6 KCNN1 KCNN4 KCNQ2 KCTD1 KCTD15 KCTD17 KDELR3 KDM4B KDSR KEAP1 KHSRP KIAA0930 KIAA1671 KIAA1755 KIF16B KIF3B KIR2DL1 KIR2DS4 KIR3DL2 KIR3DL3 KIRREL2 KISS1R KLF1 KLF16 KLF2 KLHDC7B KLHL14 KLHL22 KLK1 KLK10 KLK11 KLK12 KLK13 KLK15 KLK3 KLK4 KLK5 KLK6 KLK7 KLK8 KLK9 KMT2B KMT5C KPTN KREMEN1 KRI1 KRTAP10-1 KRTAP10-2 KRTAP10-3 KRTAP10-4 KRTAP10-5 KRTAP10-6 KRTAP10-7 KRTAP10-8 KRTAP13-2 KRTAP13-4 KRTAP15-1 KRTAP19-3 KRTAP19-4 KRTAP19-6 KRTAP19-8 KRTAP20-3 KRTAP20-4 KRTAP22-1 KRTAP23-1 KRTAP24-1 KRTAP25-1 KRTAP6-3 KRTAP7-1 L3MBTL2 L3MBTL4 LAIR1 LAMA1 LAMA3 LAMA5 LARGE1 LBP LDLR LDLRAD4 LENG8 LENG9 LGALS1 LGALS14 LGALS16 LGALS4 LGALS7 LGALS7B LGI4 LHB LIF LIG1 LILRA2 LILRA4 LILRB1 LILRB2 LILRB3 LILRB4 LILRB5 LIM2 LIMK2 LIN37 LIN7B LINGO3 LIPE LIPG LIPI LKAAEAR1 LMAN1 LMF2 LMNB2 LONP1 LOXHD1 LPAR2 LPIN2 LPIN3 LRFN3 LRG1 LRP3 LRRC25 LRRC4B LRRC74B LRRC8E LRRN4 LSM14A LSM14B LSM7 LSR LSS LTN1 LYPD5 LZTR1 LZTS3 MACROD2 MADCAM1 MAFF MAG MALT1 MAMSTR MAP1LC3A MAP2K2 MAP2K7 MAP3K10 MAP3K7CL MAP4K1 MAPK11 MAPK12 MAPK4 MAPK8IP2 MAPRE2 MARCHF2 MARK4 MAST1 MAST3 MATN4 MAU2 MAVS MB MBD1 MBD3 MBD3L1 MBD3L2 MBD3L3 MBD3L4 MBD3L5 MBOAT7 MBP MC2R MC3R MC5R MCEMP1 MCHR1 MCM3AP MCM5 MCM8 MCOLN1 ME2 MED15 MED16 MED25 MEGF8 MEI1 MEIOSIN MEIS3 MEP1B METTL4 MEX3C MFSD12 MGAT3 MGME1 MICAL3 MICALL1 MIDN MIEF1 MIER2 MIMS1 MIOX MISP MKKS MKNK2 MLC1 MLLT1 MMP11 MMP9 MN1 MOB3A MOCOS MORC2 MORC3 MOV10L1 MPND MPPE1 MPPED1 MRI1 MRO MROH8 MRPL39 MRPL4 MRPL54 MRPS12 MRTFA MTCL1 MTFP1 MTG2 MTMR3 MUC16 MVB12A MX1 MX2 MYBL2 MYBPC2 MYDGF MYH14 MYH7B MYH9 MYL12B MYO18B MYO1F MYO5B MYO9B MYOM1 MYPOP MYT1 NAA20 NACC1 NAGA NANOS2 NANOS3 NAPB NAPSA NARS1 NCAM2 NCAN NCAPH2 NCCRP1 NCF4 NCLN NCOA3 NCOA5 NCOA6 NDC80 NDUFA11 NDUFA13 NDUFA3 NDUFA6 NDUFA7 NDUFAF5 NDUFS7 NDUFV2 NDUFV3 NECAB3 NECTIN2 NEDD4L NEFH NELFCD NETO1 NEURL2 NF2 NFATC1 NFATC2 NFIC NFKBIB NIBAN3 NINL NIPSNAP1 NKAIN4 NKG7 NKPD1 NLRP11 NLRP12 NLRP13 NLRP2 NLRP4 NLRP5 NLRP7 NLRP8 NLRP9 NMRK2 NOL4L NOP56 NOSIP NOTCH3 NOVA2 NPAS1 NPBWR2 NPC1 NPEPL1 NPHS1 NPTXR NR1H2 NR2F6 NRIP1 NTN5 NUCB1 NUDT19 NUP50 NUP62 NWD1 OAZ1 OCEL1 OCSTAMP ODAD1 ODAD3 OLFM2 OLIG2 ONECUT2 OPA3 OR10H1 OR10H2 OR10H3 OR10H4 OR10H5 OR11H1 OR1I1 OR1M1 OR2Z1 OR4F17 OR7A10 OR7A17 OR7A5 OR7C1 OR7D4 OR7E24 OR7G1 OR7G3 OSBP2 OSBPL1A OSBPL2 OSER1 OSM OTOR OVOL2 OVOL3 P2RX6 PABPC1L PACSIN2 PAK5 PALM PALM3 PANK2 PANX2 PARD6B PARD6G PARVB PARVG PATZ1 PAXBP1 PBX4 PCBP3 PCK1 PCNT PCP4 PCSK2 PCSK4 PDCD5 PDE4A PDE4C PDE9A PDGFB PDXK PEAK3 PEDS1 PEG3 PEPD PES1 PET117 PEX11G PEX26 PFKL PGLYRP2 PGPEP1 PHACTR3 PHETA2 PHF21B PHF5A PHLDB3 PHLPP1 PI4KA PIAS2 PIAS4 PICK1 PIEZO2 PIGN PIGP PIGT PIGU PIH1D1 PIK3C3 PIK3IP1 PIK3R2 PIM3 PINLYP PIP5K1C PISD PITPNB PIWIL3 PKIG PKN1 PKNOX1 PLA2G3 PLA2G4C PLA2G6 PLAUR PLCB1 PLCB4 PLCG1 PLD3 PLIN3 PLIN4 PLIN5 PLK5 PLPPR2 PLPPR3 PLTP PLVAP PLXNB2 PMEPA1 PMM1 PNKP PNMA8A PNMA8B PNPLA3 PNPLA5 PNPLA6 PODNL1 POFUT1 POFUT2 POLD1 POLDIP3 POLI POLR1G POLR2E POLR2I POLR3F POLR3H POLRMT POP4 POTEC POTED POTEH POU2F2 PPDPF PPFIA3 PPIL2 PPM1N PPP1R12C PPP1R14A PPP1R16B PPP1R37 PPP2R1A PPP4R1 PPP5C PPP6R1 PPP6R2 PRAM1 PRAME PRDM15 PRELID3A PRELID3B PREX1 PRKACA PRKCG PRKCSH PRKD2 PRMT2 PRND PRODH PRODH2 PROKR2 PROSER3 PRPF31 PRR14L PRR5 PRRG2 PRSS57 PRTN3 PRX PSENEN PSG11 PSG2 PSG4 PSG5 PSG8 PSG9 PSMA7 PSMA8 PSMC4 PSMF1 PSMG1 PSMG2 PSPN PSTPIP2 PTBP1 PTGIR PTGIS PTGR3 PTH2 PTK6 PTOV1 PTPN1 PTPRA PTPRH PTPRM PTPRS PTPRT PTTG1IP PVALB PVR PWP2 PXMP4 PYGB QPCTL R3HDM4 R3HDML RAB11B RAB12 RAB22A RAB27B RAB31 RAB36 RAB3A RABL2B RAC2 RAD21L1 RAE1 RALBP1 RALGAPB RANGAP1 RASAL3 RASD2 RASGRP4 RASL10A RASSF2 RAVER1 RAX2 RBBP8NL RBBP9 RBCK1 RBFA RBM11 RBM39 RBM42 RBPJL RCAN1 RCN3 RDH13 RDH8 REEP6 RELB RELCH RETN REX1BD REXO1 RFPL3 RFPL4A RFPL4AL1 RFX1 RFX2 RFXANK RGL3 RGL4 RGS9BP RHBDD3 RHPN2 RIBC2 RIMBP3 RIMBP3C RIN2 RINL RIOK3 RIPK4 RIPOR3 RIPPLY3 RIT2 RLN3 RMC1 RNASEH2A RNF114 RNF125 RNF126 RNF185 RNF215 RNF225 RNMT RPL18 RPL18A RPL3 RPN2 RPRD1A RPRD1B RPS11 RPS19 RPS21 RPS28 RPS9 RRAS RRBP1 RRP1 RRP1B RRP7A RSPH1 RSPH14 RSPH6A RTBDN RTCB RTEL1 RTF2 RTL10 RTN2 RTN4R RTTN RUNX1 RUVBL2 RYR1 S100B S1PR2 S1PR5 SACK1C SACK1D SACK1E SAE1 SALL3 SALL4 SAMD1 SAMHD1 SAMM50 SAMSN1 SARS2 SAXO5 SBF1 SBK2 SBK3 SBNO2 SBSN SCAF1 SCAMP4 SCARF2 SCO2 SCUBE1 SDC4 SDCBP2 SDHAF1 SEC11C SEC14L2 SEC14L3 SEC14L6 SEC23B SEH1L SEL1L2 SELENOO SEMA6B SEMG1 SEPTIN3 SERHL2 SERINC3 SERPINB10 SERPINB11 SERPINB12 SERPINB13 SERPINB2 SERPINB3 SERPINB4 SERPINB5 SERPINB7 SERPINB8 SERPIND1 SETBP1 SETD4 SF3A1 SF3A2 SFI1 SGK2 SGSM1 SGSM3 SGTA SH2D3A SH3BGR SH3BP1 SH3GL1 SHANK1 SHANK3 SHC2 SHD SHISA8 SHISAL1 SHLD1 SIGLEC1 SIGLEC10 SIGLEC12 SIGLEC15 SIGLEC5 SIGLEC6 SIGLEC7 SIGLEC8 SIGLECL1 SIK1 SIM2 SIN3B SIPA1L3 SIRAL2 SIRPA SIRPB1 SIRPB2 SIRPD SIRPG SIRT2 SIRT6 SIX5 SKA1 SLC12A5 SLC13A3 SLC14A1 SLC14A2 SLC16A8 SLC17A7 SLC17A9 SLC19A1 SLC1A5 SLC1A6 SLC23A2 SLC24A3 SLC25A1 SLC25A17 SLC25A23 SLC25A52 SLC27A5 SLC2A10 SLC2A11 SLC2A4RG SLC35D4 SLC35E1 SLC35G4 SLC35H1 SLC37A1 SLC39A3 SLC39A6 SLC44A2 SLC4A11 SLC52A3 SLC5A1 SLC5A3 SLC5A5 SLC66A2 SLC6A16 SLC7A4 SLC7A9 SLC8A2 SLC9A8 SLCO4A1 SLX4IP SLX9 SMAD7 SMARCA4 SMARCB1 SMC1B SMCHD1 SMG9 SMOX SMTN SNAP25 SNAPC2 SNPH SNRNP70 SNRPA SNRPB SNRPB2 SNRPD1 SNRPD2 SNRPD3 SNU13 SNX21 SNX5 SOD1 SON SOX10 SPAG4 SPATA2 SPATA25 SPATC1L SPECC1L SPEF1 SPIB SPINT3 SPINT4 SPIRE1 SPMAP2 SPPL2B SPTBN4 SPTLC3 SRC SREBF2 SRMS SRRD SRRM5 SRSF6 SRXN1 SSBP4 SSC5D SSTR3 SSTR4 ST8SIA3 ST8SIA5 STAP2 STAU1 STK11 STK35 STMN3 STRN4 STX10 STXBP2 SUGP1 SUGP2 SULF2 SULT2A1 SULT2B1 SULT4A1 SUMO3 SUN2 SUN5 SUPT5H SUSD2 SYCP2 SYDE1 SYMPK SYN3 SYNDIG1 SYNE4 SYNGR1 SYNJ1 SYS1 SYT4 TAB1 TAF4 TAF4B TAFA5 TANGO2 TARM1 TASP1 TBC1D10A TBC1D17 TBC1D20 TBC1D22A TBCB TBX1 TCEA2 TCF15 TCF20 TCF3 TCF4 TCN2 TDRD12 TEAD2 TECR TEF TEKTIP1 TEKTL1 TEX101 TFF1 TFF2 TFIP11 TGFB1 TGIF1 TGM2 TGM3 TGM6 THAP7 THAP8 THBD THOC1 THOP1 TIAM1 TICAM1 TIMM13 TIMM44 TIMP3 TJP3 TLDC2 TLE2 TLE5 TLE6 TM6SF2 TM9SF4 TMC2 TMC4 TMEM121B TMEM143 TMEM147 TMEM160 TMEM161A TMEM184B TMEM191B TMEM191C TMEM200C TMEM221 TMEM230 TMEM238 TMEM259 TMEM38A TMEM50B TMEM86B TMEM91 TMIGD2 TMPRSS15 TMPRSS2 TMPRSS3 TMPRSS6 TMPRSS9 TMX3 TMX4 TNFRSF11A TNFRSF13C TNFRSF6B TNFSF14 TNFSF9 TNNC2 TNNI3 TNNT1 TNPO2 TNRC6B TOB2 TOM1 TOMM22 TOMM34 TOP1 TOP3B TOX2 TP53RK TP53TG5 TPD52L2 TPGS1 TPM4 TPST2 TPTE TPX2 TRABD TRAPPC10 TRAPPC5 TRAPPC6A TRAPPC8 TRIB3 TRIOBP TRIP10 TRMT1 TRMT2A TRMU TRPC4AP TRPM2 TRPM4 TSEN34 TSHZ1 TSHZ2 TSHZ3 TSKS TSPAN16 TSPO TSSK6 TTC28 TTC3 TTC38 TTC39C TTI1 TTLL1 TTLL12 TTLL9 TTR TTYH1 TUBA8 TUBB1 TUBB4A TUBGCP6 TXNDC2 TXNL4A TXNRD2 TYMP TYMS U2AF1L4 U2AF2 UBA2 UBASH3A UBE2G2 UBE2S UBL5 UBXN6 UCKL1 UFD1 UHRF1 UMODL1 UNC13A UPB1 UPF1 UPK1A UPK3A UQCC1 UQCRFS1 URB1 URI1 USE1 USHBP1 USP16 USP18 USP25 USP29 VAPA VAPB VASP VAV1 VMAC VN1R1 VN1R2 VN1R4 VPREB1 VPREB3 VPS16 VPS4B VSIG10L VSTM1 VSTM2B VSX1 WBP2NL WDR4 WDR62 WDR7 WDR87 WDR88 WFDC10A WFDC10B WFDC13 WFDC2 WFDC3 WFDC6 WIZ WTIP XAB2 XKR3 XPNPEP3 XRCC1 XRCC6 XRN2 YBEY YDJC YES1 YIF1B YIPF2 YJEFN3 YJU2 YJU2B YPEL1 YTHDF1 ZBED4 ZBP1 ZBTB14 ZBTB21 ZBTB32 ZBTB46 ZC3H4 ZC3H7B ZCCHC2 ZDHHC8 ZFP14 ZFP28 ZFP30 ZFP64 ZFR2 ZGLP1 ZGPAT ZIM2 ZIM3 ZMYND8 ZNF100 ZNF101 ZNF112 ZNF114 ZNF121 ZNF132 ZNF133 ZNF134 ZNF135 ZNF136 ZNF14 ZNF155 ZNF160 ZNF17 ZNF175 ZNF177 ZNF180 ZNF181 ZNF20 ZNF208 ZNF211 ZNF217 ZNF221 ZNF222 ZNF223 ZNF224 ZNF226 ZNF227 ZNF229 ZNF230 ZNF233 ZNF234 ZNF235 ZNF236 ZNF253 ZNF254 ZNF256 ZNF257 ZNF260 ZNF266 ZNF28 ZNF280A ZNF280B ZNF283 ZNF284 ZNF285 ZNF30 ZNF302 ZNF304 ZNF320 ZNF324 ZNF324B ZNF331 ZNF333 ZNF335 ZNF341 ZNF343 ZNF347 ZNF382 ZNF383 ZNF404 ZNF407 ZNF414 ZNF415 ZNF416 ZNF417 ZNF418 ZNF419 ZNF426 ZNF428 ZNF429 ZNF43 ZNF430 ZNF431 ZNF433 ZNF44 ZNF440 ZNF441 ZNF443 ZNF444 ZNF446 ZNF45 ZNF460 ZNF461 ZNF468 ZNF470 ZNF480 ZNF490 ZNF492 ZNF493 ZNF507 ZNF516 ZNF519 ZNF521 ZNF524 ZNF527 ZNF528 ZNF529 ZNF530 ZNF532 ZNF534 ZNF536 ZNF540 ZNF541 ZNF543 ZNF544 ZNF546 ZNF547 ZNF548 ZNF549 ZNF550 ZNF552 ZNF554 ZNF555 ZNF556 ZNF557 ZNF559 ZNF560 ZNF561 ZNF562 ZNF565 ZNF566 ZNF567 ZNF568 ZNF569 ZNF57 ZNF570 ZNF571 ZNF573 ZNF575 ZNF577 ZNF578 ZNF579 ZNF580 ZNF582 ZNF583 ZNF585A ZNF585B ZNF586 ZNF587 ZNF587B ZNF599 ZNF600 ZNF607 ZNF610 ZNF616 ZNF625 ZNF626 ZNF628 ZNF649 ZNF665 ZNF667 ZNF671 ZNF675 ZNF676 ZNF677 ZNF681 ZNF682 ZNF70 ZNF701 ZNF708 ZNF71 ZNF714 ZNF724 ZNF726 ZNF728 ZNF729 ZNF730 ZNF737 ZNF738 ZNF74 ZNF749 ZNF761 ZNF765 ZNF77 ZNF772 ZNF773 ZNF776 ZNF780B ZNF784 ZNF790 ZNF792 ZNF793 ZNF799 ZNF8 ZNF805 ZNF813 ZNF814 ZNF816 ZNF829 ZNF83 ZNF831 ZNF835 ZNF836 ZNF837 ZNF845 ZNF846 ZNF850 ZNF865 ZNF875 ZNF888 ZNF91 ZNF93 ZNF98 ZNF99 ZNFX1 ZNRF3 ZNRF4 ZSCAN18 ZSCAN5A ZSCAN5B ZSWIM3 ZSWIM4 ZSWIM9
